Gene lists read by software from the paper's tables and supplementary files (Rummagene). Names were converted to human gene symbols, whatever the organism studied; row order is not kept.

Genes (495): MRPL3, ERAL1, LSM4, POLR3H, NMU, RBBP7, SNRPD1, SPC24, NCAPD3, MRPL37, ITGB3BP, POLA1, CLSPN, DCTPP1, SKP2, AP2S1, CENPH, NME1, CYC1, PARP2, TOP2A, ARHGDIA, MND1, FIGNL1, PSMD8, HSPA9, LBR, CENPN, PSMA5, STOML2, HMMR, NUP93, TUBB, EIF5A, SKA1, DEPDC1, SNRPG, ASF1B, DTYMK, MCM3, MAGOHB, PPM1G, PSMD12, PCLAF, UBLCP1, SRSF3, DKC1, CKS2, NARS1, CHCHD2, SNRPD3, XRCC6, HMCES, HAT1, PPIL1, SNRPB, LSM5, NSMCE4A, VRK1, DSCC1, CDCA7, SUMO2, WDR18, CEP78, RNASEH2B, CBX3, RRM2, PYCR2, SERBP1, ANP32E, NDC80, CYCS, PCNA, WDHD1, MIS18A, PSME3, DSN1, RFWD3, SSRP1, PSMC3, EXOSC9, NUP85, PRR11, KIF23, PSMB3, CDCA8, SNU13, MRPL11, MRPL12, CHEK1, AHSA1, PPID, SAE1, YWHAQ, UFD1, CEP55, PSMG3, GPN3, COPS6, UBE2S, SRSF2, PARPBP, MRPL38, SUB1, NUDT5, DEK, BUB1B, SIVA1, PA2G4, SF3B4, GLO1, DYNC2I2, HMGB2, ATAD2, EIF1AX, MRPL18, CDC7, TPM3, RAN, POLE3, TIMM23, CENPO, UTP11, EXOSC3, TPX2, CCT6A, GCSH, PFN2, POLE2, ACOT7, CCT7, PPIH, SHMT1, NONO, HMGN1, CHORDC1, CWF19L1, MKI67, TIMM13, MYCBP, BIRC5, PLK4, HMGB3, DLGAP5, HMBS, PLK1, MRPL20, ABCF2, NEK2, PSMA2, CISD3, NUP35, PPIF, HMGB1, MRPS15, CDC6, MRPL34, EBP, GART, PAICS, TACC3, UTP18, CMC2, TUBB4B, SRSF6, RUVBL1, CDK2, KNL1, SMC4, TK1, MAD2L1, HNRNPR, NCAPG, PHF19, SNRPC, VDAC3, RACGAP1, BUB3, PDCD5, RNASEH2A, SRPK1, TMEM14A, RNPS1, DUT, EIF5, PRIM2, SMPD4, EMG1, NOLC1, KIF20A, CCT5, KIF22, ILF2, PRELID1, ARPC5L, RFC3, POLD2, GTSE1, NDC1, CCT4, TPD52L2, SRSF1, HNRNPA2B1, ODC1, YWHAE, EZH2, ERH, BCL2L12, TPRKB, TSEN15, PSMD14, MCM4, CCNB1, YWHAB, TUBA1C, FOXM1, RCC1, CCT3, PSMG1, XRCC4, COMMD4, C4orf46, SLC43A3, FANCI, EEF1E1, HNRNPF, RBM8A, WDR76, CKS1B, ACAT2, LSM3, NUP107, GINS2, MELK, IPO9, BRIX1, DIAPH3, NCAPH, CKAP2, CCNB2, HSPE1, NHP2, LRR1, UBE2C, NDUFAB1, KIF4A, PTTG1, PPP1CA, HNRNPH1, AURKB, CDCA2, DEPDC1B, MAPRE1, PUF60, CDC45, TOMM22, MTHFD1, ZDHHC6, FEN1, H3-3B, POLA2, TCP1, HNRNPH3, CCNA2, H2AX, EEF1AKMT2, KIF11, CCT2, FANCD2, UBR7, EBNA1BP2, BUB1, PSMD1, RBM17, SKA3, NCAPH2, TOMM6, CENPU, ADISSP, FDPS, CTPS1, OIP5, MCM10, MCM2, ZWINT, NQO2, HSPA8, PBK, RFC4, PSMA7, FKBP4, CALM2, KIF20B, MTAP, RMI1, POLR3G, RFC2, CDC20, CIP2A, NUCLEOLIN, FANCA, TROAP, ECT2, HMGN2, TYMS, SRSF10, GOT2, CDC123, NUDT1, NCAPD2, RPA1, AAAS, PRIM1, KIF15, HNRNPD, TRIM37, NUSAP1, ARHGEF39, PIMREG, TUBGCP3, TOMM5, ATP6V0B, RCC2, JPT1, DNMT1, RRP7A, PTGES3, CDK4, STIP1, RAD51AP1, NUDC, MSH2, TFDP1, IFRD2, C1QBP, TMEM70, SPC25, DCK, RAD51C, UBE2I, RPA3, AURKA, DDX39A, SMC2, ICMT, MRPL51, NOP58, TEX30, ENOPH1, UBE2T, SEH1L, MAGOH, SHCBP1, STIL, RANBP1, MRPL4, CSE1L, PCMT1, WDR77, LMNB1, EMC8, NAA50, SRSF7, CHAF1B, KNSTRN, RRM1, ZNRD2, H2AZ1, GLRX3, ZWILCH, GTF2H2, HNRNPDL, PHB2, ISOC1, STMN1, ANP32B, NDUFS6, PKMYT1, NAP1L4, NOP56, PPP2CA, PARK7, DNAJC8, PRDX3, PSMC5, BLM, SNRPF, GINS1, PTBP1, DCLRE1A, PSMD2, RFC5, CDCA3, FARSB, POC1A, CFL1, TRAP1, PRPS2, BAG2, SUPT16H, H2AZ2, MCM5, UBE2D3, MCM7, FABP5, COX17, PTPMT1, HSPA4, ORC6, SKA2, SPDL1, TUBA1B, SLC38A1, HAUS1, TTF2, TMPO, CDK1, PHB1, NDUFB6, DHFR, NCAPG2, COPS3, MRPS16, MTBP, GTPBP4, ARL6IP6, DHX9, MRPS7, RAD51, TIPIN, USP1, SIGMAR1, RUVBL2, CACYBP, RAD18, THOC3, PPP5C, TUBG1, EXOSC8, DNAJC9, SMC1A, CENPW, RAD54L, ESCO2, CDKN3, STRAP, HSPA14, MRTO4, ARHGAP11A, MCM6, NME2, KPNA2, DTL, NASP, POLR2E, DNAJA1, CDCA5, NOL11, NUDT15, ANLN, PARP1, CIAO2A, IARS1, HAUS3, EIF2B1, ORC1, DHX15, DCXR, MRPS34, PRC1, SPAG5, TRIP13, MRPL16, USP14, ACYP1, ELAC2, SGO1, CENPF, PSMD11, CENPM, SNRNP40, MZT1, COX5A, TTK, KIF2C, GMNN, NUF2, TMEM97, UCHL5, TSN, NEIL3, DDIAS, DBF4, YARS1, HELLS
Column: 12864_2021_7744_MOESM2_ESM.xls-hctpc1-HCT-116
Caption: we performed PCA on each cell type separately, and as expected in this analysis PC**1**  Additional file 2: Gene list used in GO analysis

Genes (472): MAVS, CDK10, SUMO1, MTPN, TP53I11, PRRC2A, LTBP4, HMG20B, VPS51, RRP1, TMBIM6, ANXA2, WFS1, FOSB, NTSR1, NCLN, PAK4, MVD, LSS, LRRC59, RPS4X, SDF4, PALD1, VAT1, VHL, COX6A1, SAFB, RPL26, CFL1, MAP4, RPLP2, FSCN1, IRX4, GRB2, RPS17, ZBTB17, RPL36AL, EGLN2, CD276, ZNF316, RPL6, ARHGAP4, DDRGK1, RPS24, CCHCR1, SPATA2L, THOP1, RPL24, DHX37, PFDN4, AP2A1, EIF4A2, RECQL4, EIF4A1, FAT1, CPSF1, ALDH4A1, NPM1, GPC1, RPL23A, HCFC1, TNIP2, UBA52, EIF3L, KLC2, POLRMT, RPS3, SLC1A5, RPL36A, RPS26, EIF5B, TIMM29, AKAP8, HNRNPA1, TMED2, DAG1, PFKL, VPS18, RUSF1, SPRYD3, KRT8, HLA-A, KRI1, PRXL2B, EEF1A1, MRI1, KCNK6, CRKL, TAF1C, ZNG1E, RPUSD1, MSLN, GSDMD, SRRT, MAFF, TELO2, ARSA, PEX14, RPS3A, ST13, ITM2C, UBL5, ZC3H3, CCT8, YWHAZ, PLBD2, EIF3H, KMT2D, ZNF672, FAM156B, IMPDH2, CSDE1, ATXN2L, ACTR2, LMNA, KANK2, HOOK2, ZGPAT, ARHGEF16, TYK2, TRMT61A, POLR2A, TRIM11, CDC42EP4, OSBPL5, SRSF4, ATAD3A, CALR, SURF6, SGSH, HDAC5, UQCRB, YWHAE, BTF3, PRKCSH, RPN2, TMEM132A, DHX38, RPS11, OLA1, TKFC, COX7A2, ANXA5, TRIP6, C19orf25, TRIM72, RPL14, RPS29, KLHL21, PPP1R16A, RPL31, TRABD, MINDY2, RPL17, CBX2, SON, CKB, RPSA, CTSD, EDC4, LETM1, LZTR1, USP34, RBM10, CCDC137, PSMD3, PFAS, NACA, TSPYL2, SREBF1, BCAM, CCAR2, PHLDB1, SF3B2, PLRG1, RPL23, E4F1, ANKLE1, BRAT1, GAK, PKP3, SUPT5H, TONSL, DAZAP2, RPS6, LZTS2, RPL37A, CLUH, CES2, NFKBIL1, MYL12A, RIN1, TNFRSF18, ECE1, JUN, EHMT2, CHTF18, QPCTL, RPL7A, USP5, DDX54, SPCS2, RPL18, USP20, FDXR, DYNLRB1, PODXL, HSP90AB1, LRWD1, EPS8L2, FUS, EEF1G, UBE2V1, PLOD3, CENPT, SNRPB2, SMTN, RPL27, DEF6, RPL30, SLC22A31, TVP23B, IER2, SIPA1L3, ELL, TSLIG3B, MVP, ARAP1, RPL10A, TAOK2, RPL9, NDST1, A4GALT, SRP14, LRRC14, RPS20, EIF3M, XYLT2, FLII, PPIA, DBNL, TAF15, STMN3, AARS2, SLC16A3, GABARAP, RPL41, BZW1, ATAD3B, RPS27, RPL13A, EIF3E, TBCA, PSKH1, ZFAND1, RPS15A, RPL15, ALDH16A1, SPTSSA, RPL35A, MAP3K11, EPN1, DOHH, LASP1, COX6C, WDR6, NAP1L1, PTK7, SMG5, PIM3, RHOT2, PCSK9, RNF40, HACL2, RHOA, AKT2, RACK1, SLC38A10, FRMD8, DDAH2, SCYL1, HSPA1A, RPLP0, DCTN1, MST1R, SEMA3B, SRRM3, EHD1, ENO1, TTLL12, POLD1, ZNF687, EML3, SKP1, POR, RPS25, SERF2, HES4, RPL19, PRDX6, SNRPD2, SRCAP, CAPZA1, SPATA20, GGA1, DUS3L, LDLR, MTA2, CAVIN1, XRCC6, CBX8, RASSF7, TCIRG1, HIP1R, CEP131, LENG8, RPS10, THEM6, CAD, ATP5MC2, TOMM7, EIF3I, ARVCF, SRC, HSPA1B, LARS1, CLPTM1, ZNF668, GALNT2, TPCN1, ANKRD52, PFN1, EIF4G1, RRP12, RAC3, HLA-C, FAM53B, SMARCA4, TSSC4, DGCR2, UNC45A, TSPYL1, ESRRA, RPS27A, LDHB, RPL34, YME1L1, SERPINH1, AP1B1, JUNB, GIGYF1, PPP1R15A, RPL4, CNBP, CPNE7, SACK1G, SAP18, NFIC, GTF2F1, TPBG, ILF3, TCOF1, SLC25A25, SSTR5, GAA, FKRP, QTRT1, RPL32, TUBGCP6, RPL22, DDR1, PAXX, ARHGEF1, P3H4, HECTD3, PNPLA6, MAP1S, EHMT1, RPL7, RPL37, UQCRC2, SREBF2, TJP3, LMNB2, CC2D1A, SCAP, RPS23, DPP7, CDC37, PHETA1, FOS, DAPK3, ARMC5, SPPL2B, RHBDD3, LAMB2, PTPA, POLG, IGSF8, DVL2, EIF2S2, TMCO1, XRCC5, ACTN4, RPS16, ARFGAP1, RPS14, ARPC3, PPL, OS9, ERF, RPL5, EEF2, GLG1, HGS, HSPD1, EWSR1, ZFYVE27, BOP1, CHPF, TMEM259, TRIM26, RRS1, EVPL, CLDN4, NAPRT, PACSIN3, LRPAP1, PRKDC, ATN1, LRRC45, MIER2, RPLP1, HNRNPC, PPP3CA, RPS19, LAMA5, ARHGAP27, BANF1, AIMP1, FAM50A, MAD1L1, DBN1, ATP5F1B, GTSF1, SUMO2, RPS7, RTEL1, EIF3D, RPL10, RSL1D1, RPL21, BRD3, GHITM, HNRNPM, ADAM15, AK2, COLGALT1, NCDN, RPS21, SLC29A2, DUSP1, RPL11, ITGB4, PLXNB2, HNRNPA0, STX16, GTPBP3, MYBBP1A, RPL27A, NOC2L, RPS13
Column: 12864_2021_7744_MOESM2_ESM.xls-hctpc1-Unnamed_1
Caption: we performed PCA on each cell type separately, and as expected in this analysis PC**1**  Additional file 2: Gene list used in GO analysis

Genes (494): SLC31A1, NAA50, HDAC1, DHX15, TPI1, EIF3I, CTNNB1, MRPS25, CLIC1, TMOD3, NDC1, HSP90AA1, SEC13, PRMT1, POLDIP2, KIF2C, CS, PSMB4, INCENP, ACTL6A, CNOT7, RAD21, STT3A, ELOVL1, ALDH18A1, NARS1, OXA1L, PSMD6, PSMA6, MAPK1IP1L, PARP2, PSMA3, TUBA1C, ARPC2, SDHA, CSNK2B, DPF2, ERP44, PDE6D, RNF114, FBXO7, SF3B3, MDH2, EFTUD2, SELENOT, CCDC47, OAZ1, SPAG5, WDR1, RNF4, SNRPB, PRC1, STIP1, GART, PSMC6, ATIC, GMNN, PPIE, ATP5PB, MESD, MYCBP, CSNK1A1, BCAS4, SHCBP1, PSMD2, LAMTOR1, JPT1, EBNA1BP2, RTN3, BANF1, TCP1, COX8A, PSMC1, ATP5F1B, POLR2C, EIF3C, CCT6A, HSP90AB1, SLC5A6, KPNA3, YWHAQ, H2AX, CAPZA2, CMTM6, TUBA1B, BCAS2, RFC3, CBX5, TSN, SLC25A5, MRPS2, TECR, PDIA6, GHITM, ARF1, CYC1, HMGN2, API5, ALDOA, AURKA, DAP, DDX47, KPNA2, MAPRE1, APH1A, NDUFS3, HMCES, PSMA4, CCT2, PSMD4, UBE2D2, KDELR1, NOL11, FEN1, ARPC4, DNAJA1, HSPD1, SRSF10, ETFA, MRPL51, PFN1, TARS1, HNRNPF, MTCH2, NDUFS6, ATP5F1A, SF3B4, DNAJB1, TNPO3, MZT1, UBE2A, CEBPG, RPAP3, UBE2C, ZMPSTE24, KIF11, THRAP3, CCND3, ZC3H15, C11orf24, TWF1, ECT2, PSMD12, ASF1B, UQCRC1, BLOC1S2, UMPS, YWHAB, PSMD1, ECHS1, UBE2L3, CMC2, CCT4, PSMD11, ARCN1, COX5A, AP2S1, SNW1, TUBG1, TIMM50, TPM3, TUBB, EMC6, YARS1, CDCA5, NDUFA9, SUPT16H, BCKDK, EIF4A1, PI4KB, THOC3, EIF6, PSMG3, PRELID1, AP2M1, GLRX3, CCNA2, FAM91A1, CENPL, SURF4, RALB, PRKAR1A, ACTB, HSPA8, STOML2, MTHFD1, HEXB, PHB1, DNAJC7, EIF2S2, MRPS16, XRCC5, YWHAE, NUP205, PA2G4, HADHA, ERG28, ATP6V0D1, DHX9, GRSF1, DDX39B, PHB2, SFXN1, MDH1, SET, NFE2L2, PSMD13, GORASP2, ATP6V1E1, POLR2E, ILF2, EIF2B1, PSMC5, HMGA1, LDHA, CKS1B, TPX2, TRIP13, RPS6KB1, TMEM106C, ATP1B3, HNRNPR, ACTR3, RHOA, PSMG2, GPN1, DTYMK, PRPF40A, BTF3L4, NCAPH, RBM22, NDUFA8, ANLN, PGAM1, ANKRD40, PPIB, KPNA1, EXOSC3, UQCC2, VBP1, CAP1, FANCD2, ATP5F1C, EIF5, PTGES3, LSM12, RHNO1, TM9SF1, ESCO2, ENO1, ETF1, ENSA, GAPDH, ERI1, MAEA, HDAC2, NDUFS1, AZIN1, PEF1, PDHA1, SEC22B, SF3A3, DDOST, MRPL38, IMP3, IARS1, DCAF7, SNRNP40, RBBP7, DCAF13, SLC35B1, CNIH1, MRPL37, KARS1, SLC35A4, LSM10, BUB3, HBS1L, RAP1B, AHSA1, EIF4G2, RAD51C, PGRMC1, NRBP1, ARPC1A, TMX1, CDK1, HSPA9, ADIPOR1, EIF5A, ALG3, DCTPP1, VAPA, IMMT, TPD52L2, RNPS1, HMGB1, RAE1, PTBP1, USP10, TUBB4B, FUCA2, SPDL1, RAB7A, BIRC5, MRPL27, MRPS7, DDX6, FASTK, U2AF1, G6PD, CCNF, DENR, NGRN, PGK1, EXOSC10, PSMB3, SF3A1, ARPC3, AARS1, ZDHHC12, SMPD4, MRPS15, SNRNP25, UBE2I, PPP2CA, C9orf78, DEPDC1, CSDE1, NRAS, NUP188, PCMT1, RTF2, SFN, MRPL44, EIF4A3, FIBP, GPS1, TRAP1, MEA1, POC1A, VDAC3, TIMCC, UBE2N, COMMD4, DDIAS, USP14, CSE1L, FDFT1, PSMA7, PPP2R1A, PFN2, TAX1BP3, CDC123, NCAPG2, CHCHD2, DCTN5, VDAC1, CCT7, XPOT, CNBP, CHCHD3, C6orf62, SCAMP2, SYNCRIP, CFL1, MRPL19, RPA1, COPE, POLA2, TTK, ATP5MC3, BSCL2, CDK2, RHBDD2, SHMT1, RAB14, TXN2, RPP21, NANS, SRRM1, VTA1, NAP1L4, ARF5, SNRNP27, PSMB5, COPS6, PRDX1, GDI2, RAN, RBM8A, PKM, SLC25A39, RAB1B, NUP50, TMBIM6, CCT8, ERGIC3, TARDBP, CDCA8, SAE1, GDE1, G3BP1, KDELR2, TMED10, TAGLN2, UTP11, CACYBP, HNRNPK, HMGN1, PSMD5, PSMC4, PSMD7, TMEM183A, CALM1, ARPC1B, NUP107, NCAPD2, RELA, EIF2S1, CYB5B, PSMC2, RPN2, TOP2A, COX4I1, PIGT, DDB1, SUMO3, GID8, MRPL41, JTB, CYB561A3, PPP1CA, VCP, NUDT15, ARHGAP1, G3BP2, CTNNA1, RAB8A, BSG, SRSF3, METAP2, PSMD8, XRCC6, LRPPRC, GOT2, EBP, NDUFA10, UFD1, SHMT2, POLR3K, PAK2, RPE, YWHAZ, GNAI3, MLF2, DLD, ELOF1, NIPA2, NABP2, RAB1A, TMED2, RER1, ANXA7, MATR3, LSM4, DRG1, SGO1, CDK2AP2, CYCS, PSMD14, SEC11A, WBP11, UQCRFS1, MOB1A, CCT5, KXD1, SAR1A, RAD54B, EMC3, SMARCA5, TOR1A, CKAP2, AK2, CAPRIN1, PSMB2, BZW1, NDUFAB1, NDUFA6, ARHGDIA, ACOT7, CCT3, GPI, SPC25
Column: 12864_2021_7744_MOESM2_ESM.xls-hctpc1-HepG2
Caption: we performed PCA on each cell type separately, and as expected in this analysis PC**1**  Additional file 2: Gene list used in GO analysis

Genes (433): PTPA, RRP1, ZGPAT, HSBP1, CDK5RAP3, CGN, ATP2C2, TACSTD2, DIP2A, CDH3, SERPINH1, COX6C, GTF2F1, DHCR7, CLTC, D2HGDH, FAM3A, TYK2, TJP3, SRCAP, FBXL18, MIEF2, POLG, TONSL, ATP5MF, AGRN, CCN2, SLC43A2, FBL, LAMB2, VPS51, BRK1, MGRN1, MTG2, HIP1R, FAAP100, TXNRD2, SERF2, XYLT2, RPS26, BRD2, FOSB, HNRNPM, CLUH, IBA57, POLM, APBB3, LPIN3, GLG1, POLR3E, HNRNPL, RCC1, RAB24, PLPP6, MRPS21, RPUSD1, PC, ARFGAP1, LRPAP1, PRMT6, FTSJ3, SPDYE2, GUSB, EDC4, CIAO3, AMZ1, TBL3, DHX34, SRRT, PLEC, RABEP2, RHBDD3, CDH1, SLC1A5, MAP4, ATP5F1E, AP1B1, COX16, GGA1, NDUFB2, JUNB, VPS4A, NDUFV1, SRSF4, FRMD8, ECE1, OGFOD2, TSC2, RPL7, ZNF785, SPRYD3, KCNK6, FOS, GALNT2, SLC44A5, COX5B, HCFC1, SLCO4A1, ULK3, CELSR1, HGS, PES1, LPAR4, WFS1, TGOLN2, P4HB, UQCR11, POLD1, SPDYE16, MLPH, FOXRED2, UQCRQ, GALNT16, GPAA1, UBA1, ANGEL1, NPIPB3, ILF3, NPIPB4, SSH3, MGAT2, POLR2A, TRIM74, AP5Z1, PYCR3, HACL2, MRI1, RPL6, SLC25A25, POMT1, UBL5, ARMC5, TRMT61A, LIME1, TMEM109, DHCR24, AARS2, SURF6, ZNF687, CBS, NOP10, PTCD1, ZDHHC24, INTS3, TIMM23B, PRKCSH, GRWD1, SUPT5H, EGR1, NCLN, SCYL1, TSPYL4, ZC3H18, ATP5MJ, LDLR, SAFB, KRT8, ECHDC2, DNASE1, TRMT2A, DHX38, OS9, LRP10, NKAIN3, MIGA2, CELF1, CCDC142, FBLN1, SLC19A1, QPCTL, PTK7, MORF4L1, BCAM, SMG5, TP53I11, SREBF2, PDAP1, SLC7A14, KLHL22, ACADVL, KRI1, HAUS5, C5AR2, DOHH, MAP3K11, IMPDH1, NOC2L, HLA-C, HOOK2, ZFYVE27, NDUFB1, ST3GAL4, KLC2, DAPK3, HDAC6, PRRC2A, E4F1, THEM6, RPS3A, RPS6, ASB13, ACTN4, OST4, HSPA1A, SNX27, IER2, PROSER3, EPS8L2, ANO9, LY6G5B, TBC1D9B, GATD1, CLDN4, AMOTL2, SLC2A1, SLC39A1, C6orf47, RASSF7, EHD2, COX14, MRPS18C, PRPF6, PIEZO1, GFOD2, CHTOP, OPA3, ATG9A, SGPL1, SPATA2L, COX7A2, ANKRD52, CERCAM, SNRPD2, NEDD8, PCNT, RDH13, ABCC10, PYGB, CCHCR1, FOXK1, LAMTOR5, PLXNB2, STX16, SF3B6, AMPD2, RARG, SREBF1, RNF40, EHMT1, JUN, EHMT2, NFIC, DBNL, MYBBP1A, SPN, ESYT1, CHTF18, AGPAT2, POR, SACK1G, LSS, POLR2J, BRD3, ATP6V1G1, TMEM132A, NPIPB11, CHMP1A, TRPM4, FHIP2B, TSSC4, ZBED1, CYB561, MAD1L1, ITGB4, RRP7A, SEC61A1, MVD, CANX, PIGQ, ARHGEF1, LHFPL5, TSPAN4, TCOF1, FAM156B, CTSD, HK1, GPC1, ZNF471, DCTN1, NHERF1, RAI1, UNC13D, RUSF1, NDST1, PFKL, GAK, RHPN1, MAZ, SPPL2B, NPIPB9, GAA, PPP6R2, GANAB, CCDC137, ABCA2, USP5, RHOT2, DDX11, MISP, KDM2A, WDR83OS, ATP5MGL, FUS, DUSP1, GRAPL, RPL41, TELO2, TRAF2, FLII, DAG1, MBD1, SRP14, RPL35A, IGSF9, PNMA1, PKP3, ATP13A1, SCAP, TUT1, NUCB1, CDK10, RBM10, CCAR2, LZTS2, DGCR2, SGSH, CD276, LRRC45, EHD1, ATF6B, RRP12, SPDYE2B, MED22, MRPL33, LASP1, TAOK2, USP36, PNN, NUMA1, WDR6, EIF4G1, DDR1, CABP4, MAU2, TAF1C, SLC38A10, RAD54L2, YWHAE, DDX54, TMEM184B, DPP6, EWSR1, RRS1, APLP2, CEP131, RNF168, TCIRG1, ATP5MC2, BRAT1, ZNF496, SPINT1, KANK2, MAVS, PPP1R16A, ADAM15, RBM6, HSPA1B, COX6A1, LAMA5, CAMKK2, EGLN2, SLC3A2, DHX37, TRIM11, ARFRP1, OSBPL5, SPDYE1, CCN1, NAPRT, SLC39A7, STMP1, ZNF844, CYP1B1, ESRP2, NPEPL1, TMEM115, GRN, PXDN, IFT140, INTS1, MGAT1, CDC37, DNAJC1, DPP7, NAA60, TMC6, MAN1B1, SRRM2, CACFD1, RANGAP1, ASH1L, POLRMT, UNC45A, AKAP8, OGFOD3, FARSA, LLGL2, PPP1R15A, CD2BP2, QSOX1, GNL3L, SEMA4C, PLOD3, SFI1, CCDC86, RTEL1, LMNA, TP53I13, ARMC6, TKFC, CHPF2, GIGYF1, KMT2E
Column: 12864_2021_7744_MOESM2_ESM.xls-hctpc1-Unnamed_4
Caption: we performed PCA on each cell type separately, and as expected in this analysis PC**1**  Additional file 2: Gene list used in GO analysis

Paper: PMC8180132
